Paper: PMC8197736
Gene lists read by software from the paper's tables and supplementary files (Rummagene). Names were converted to human gene symbols, whatever the organism studied; row order is not kept.

Column: v1.xml-Table_2-Gene
Genes (17): TANC1 RMDN2 CAMK2D CYTIP DLC1 ALPK1 SGCZ TUSC3 CRYBG1 ITGB6 GALNT13 CEP128 TIFA ACVR1C ARSJ MARCHF7 IFNW1
